Source: Rummagene, which extracts columns of genes from supplementary tables. Genes are given as human symbols even where the study used another organism, and not in the table's order.

Genes (2323): ACOT6, DECR2, SLC25A51, SLC25A44, TF, SFXN1, KCNE3, KCNK2, ASMT, HVCN1, PLD4, STS, GABRA6, HACL2, GCNT3, AQP10, PCYT2, MTAP, ST8SIA5, AHCYL2, VDAC2, SLC16A12, UGT2B11, LCLAT1, ACSM2B, SLC26A8, SLC18B1, HS3ST2, DERA, ABCA12, PYCR3, PDE1C, VDAC3, NT5C3B, PIGO, SDR16C5, SLC27A6, ECI2, SLC6A8, UGT2B15, ATP1B1, SLCO4A1, SLC11A1, NAGS, PRPSAP1, PCYOX1, TKTL2, KCNK9, SLC10A4, GGT6, NDST1, MAN1A2, PPIP5K2, SQOR, PGM2, SRR, ALG10B, MCCC2, SLC25A25, ABCC6, ACO1, GNS, CHST8, COQ5, SOD2, ABCA2, PDE6B, SLC22A16, PGK2, CYP2D6, PIGS, HIBADH, KCNJ8, SLC12A3, NAA35, SLC24A2, SLC25A30, ADPGK, FAAH2, FADS1, B3GLCT, NDUFB2, IDUA, GAA, GYS1, ALDH1A1, GALK1, DPYSL2, MT-CO1, INPP5A, DHRS7C, ATP5MC2, PNLIP, ABCB8, DPYSL4, SQLE, NDUFS5, SLC34A1, ADI1, PIK3R2, MGAT1, MECR, AQP12B, SLC25A13, PLCB1, UGT1A5, ABCA5, SLC2A1, PRPS2, SLC35D2, B3GNT7, SLC45A4, PIGK, SLC38A6, PLCH1, ALDH4A1, PLA2G4D, SLC29A3, SLC16A2, FUT6, IYD, PLA2G4A, GALNT13, ATP6V1H, INPP4A, IDI1, PIK3R6, CHST9, SLC30A8, SLC22A24, GYG2, AFMID, ETFB, KCNA10, DDO, ENOPH1, AGPS, SLC13A3, CPT1C, SGPP2, GLUL, SLC25A47, KCNA7, TRPM8, AGPAT2, SULT2A1, ABHD13, HK2, ATP2B1, PC, EDEM3, BCO1, GLS, GRIN2B, KCNJ11, ATP7B, ADCY10, SLC24A3, FAHD1, ENGASE, PIGW, ABCA8, GPD2, UGDH, CYP11A1, KCNS2, GLA, SPTLC2, SLC39A4, ADH6, PCYOX1L, GFOD2, LIPI, CA3, GALNT12, PKD2L1, FRRS1, SLC25A11, GPHN, DECR1, AMY2A, MAT2B, SLC30A10, DGUOK, DOLPP1, NDUFS1, BDH2, ATP1A4, CHRNA9, KCND2, PGM5, GDE1, HS3ST4, TRPM4, SLC25A26, EPX, MTHFR, STARD3, ELOVL5, ABCB5, MTHFD1L, CA7, TBXAS1, GLB1L2, PANK4, KCNA6, GSTCD, SLC36A4, SMPDL3B, ST3GAL6, GABRD, ABCB6, NAAA, KL, ALOX5, GBGT1, SLC16A3, CPT2, CHRNA3, SLC2A7, SLC22A25, ORAI1, SLC2A10, GART, GGT5, CYB5D2, GCLC, GDPD4, CES1, ATP13A5, PLD2, NALCN, SCN9A, IP6K1, GSS, DIO2, CYP4F3, CEPT1, SLC15A4, AOC2, ST3GAL3, COX6C, CACNB3, ABCD3, CHST12, PDSS2, CYP4A22, P2RX3, GCNT2, NMRK1, ATP2A2, SOD1, MGAT5B, PI4KB, UXS1, ENTPD3, ACADL, ADA2, CACNA1E, INPPL1, ACHE, INMT, PI4K2B, SLC25A10, IDS, ACBD5, SMPD1, MFSD11, FUT8, GAD2, ABHD11, ATP13A1, G6PC3, GBA2, TRPM2, B3GAT1, PHGDH, CTNS, ATP5PB, STARD10, ADA, NT5DC4, AQP6, ABCD2, KCTD19, SLC8A2, SLC4A8, KCNJ5, SLC5A12, TECRL, SLC9C2, SMPD2, DHRS4, CNP, P2RX1, FADS2, NAALADL2, ITPKC, AMY2B, OGFOD1, SLC29A4, SLC39A5, GALNT18, UCP2, GNMT, MGAT4B, CATSPER1, D2HGDH, PCCA, FUCA1, NUDT17, GLRA1, IDO2, SLC39A11, PNP, KCNMB2, VKORC1, CYB5R5, TCIRG1, NEU1, CACNG4, ATP2B2, A4GALT, ATP5F1C, CDO1, ITPKB, RHBG, ATP1B2, MTTP, ARG1, MBOAT7, ACOT7, ABHD6, NT5C1A, SLC7A4, AKR1C4, BST1, LPCAT3, CYP4F12, FUT5, LIAS, ASL, SLC40A1, LIPC, BCKDHA, ABCG2, SLC25A40, ATP9A, GALNT3, SPTLC1, COMTD1, PCCB, UPP2, EDEM2, ATP6V0A4, ADSS1, HS3ST1, MSRB3, MAN2C1, SULT4A1, WWOX, SLC7A1, OGDHL, ABHD2, BCAT2, CNGB1, SLC36A3, LARGE2, GABRR1, CES3, ST8SIA1, TRPA1, ME2, KCNF1, HYAL4, MDH1B, SCCPDH, MAOA, GNPTG, KCNC3, MICAL3, GBA1, SPTLC3, B3GNT6, IDH3A, KCTD21, NOX3, GNE, ATP8B1, DGKI, GSTM4, UGGT1, PCYT1B, LTA4H, PNLIPRP1, CHRNA5, NUDT19, SLC30A9, COASY, DHDDS, MGAT4C, ACOT8, COQ3, AK8, ALDH3A1, SLC16A6, AQP2, CLCN4, COQ6, ST6GAL1, CLIC1, HEXD, GALNS, ENTPD4, ARSD, KCNK5, SLC9A3, DGKB, POMGNT1, CYP3A43, ETNK1, CTPS1, DAO, CACNA2D1, TXNRD2, KMO, SLC47A2, CYP2F1, HAL, CYP11B1, CA1, SLC5A7, HSD17B12, SLC39A12, PNPO, ATP6V1B1, NME4, LDHA, SLC1A6, DGKH, CTBS, SLCO2A1, PDE7B, HSD17B13, HCN4, ACADS, ACACA, GPT2, SLC9A5, SLC25A41, DCT, AHCY, FLAD1, ALDH9A1, GALNT16, GAL3ST1, CLCA2, ARSL, ACSF3, SLC22A8, ADHFE1, DTYMK, PDE3A, ATP11A, TCN2, SLC20A1, SLC6A14, POMT1, CATSPER3, HCN3, SLC45A2, SLC6A15, CMAS, NPR2, CHI3L2, NPC1, SLC30A5, MCOLN1, CYP2U1, ADH4, ALDH18A1, FUCA2, XDH, TRPV1, UAP1, KCNN2, SLCO3A1, SLC18A2, GMPR2, PLPPR4, UGT1A4, PIK3C2B, HSD17B11, SCD, ECHDC2, UST, DSEL, SLC1A3, SLC25A28, GRIA1, DUOX2, SLC16A8, SLC35F3, AMD1, CPT1B, CLIC5, APEH, OAS3, PCK2, PPCS, KCNA3, STARD7, ALDH1L1, CYP4Z1, ISCA1, ODC1, CACNG3, KCNK15, ALOX15, PIK3R4, NDUFA10, TGDS, AASS, SLC6A19, NAPEPLD, SLC13A2, SLC27A4, EPHX3, SLC67A2, SUCLG2, HYAL2, ST8SIA6, NEU2, G6PC1, CHKA, UQCRB, PTEN, SLC24A5, NT5E, GK2, PYGB, BPGM, ACSL6, NDUFB8, CERKL, SLC25A39, HS3ST6, NUDT15, SLC2A8, MOCS3, NFS1, CLIC3, SFXN5, MICAL1, CYB5A, FECH, SLC5A9, NAALADL1, SLC25A23, RDH13, HTR3A, PLA2G15, SMPD3, ACAA1, PGS1, GMPPB, B3GNT3, SLC5A5, ENPP3, CA5A, PDE4B, SULT1A1, GLRX5, CSAD, NUDT4, ATP6V1E2, SLC14A1, SLC25A5, PYROXD1, SLC13A4, FCSK, HMOX2, PRDX5, GABRG1, SLCO1B1, PLCZ1, CYP19A1, GABRQ, GUCY2C, NUDT22, MGAM, SLC33A2, LPIN1, SLC38A12, ABHD12B, DHCR24, DPEP3, ALG1, UGT3A2, KCNJ2, AKR7A3, ASAH2, NAA50, SLC22A9, SLC4A10, ABCC1, MAT1A, RDH16, PDE9A, CHST6, PDE1B, ALDH1B1, ALG11, POFUT3, FAH, PIGN, HACL1, ABCB11, GLT8D1, EBPL, CACNA1D, NSDHL, PFKFB2, DPYSL3, COX6A2, PIP5KL1, DPYS, GLS2, CHRNE, CNGA3, DHTKD1, GRIK2, MIOX, CLCN3, ARSF, MCEE, RPIA, CYP2C19, MAN1B1, PLA2G2A, ENO1, CDS1, PLA2G2C, PLA2G4E, GCK, ECHDC3, SLC7A6, TALDO1, SLC25A6, GLYCTK, FMO4, PLA2G7, PLA2G2F, GALT, SLCO5A1, SCN4A, GMPR, SLC35A4, CYP1B1, LIPT1, NOS3, UGGT2, PKD2, FLVCR1, SCN8A, NNMT, CHPF, SUCLA2, ABCG4, PLA2G12B, GALNT11, SLC26A5, COX8C, GPLD1, ACSL1, PPOX, NDUFB4, SLC7A13, SLC25A33, ITPA, MT-ND6, SLC6A9, SRM, PDE11A, MLYCD, SLC5A3, CACNG5, PRODH, SLC26A7, NDUFV3, ENOX1, OGDH, HMBS, IDH1, ATP6V1A, PNPLA5, PIGP, SLC22A1, SLC25A4, LIPH, DPEP2, SLC6A16, CLCA4, CNGA2, LIPN, CRYZL1, SCN1A, AMDHD1, SULT1B1, SLC4A7, NUDT6, PAICS, DMAC2L, ISYNA1, AGXT2, PLPP1, GABRA1, ETFDH, SLC38A1, TECR, GATM, GSTM5, ABCG1, SLC25A3, PLCD1, KCNQ2, MMUT, NUDT8, SLC30A7, ABHD8, SLC22A14, ABCB1, B4GALNT1, PDE7A, GLRA2, SLC25A17, FDXR, KCNG1, FUT1, SLC35E4, COX5A, GPAM, CA6, SLC16A9, PHYHD1, ACBD3, CACNA1B, PPA1, ATP1B3, ATP1A2, KCNC4, PDE3B, SLC13A1, KLB, B3GALT1, AMY1B, PNPLA2, ADCY7, SLC7A11, AOX1, PDE6H, EBP, SLC46A3, ACOX2, CA9, CHRNA2, CAD, TRPC7, KCNK13, B4GALT2, GABRG2, MTARC1, PLCL2, PLCB2, AOC1, GALNT9, PLCH2, NDUFS2, GRIN3B, HEPH, CKMT2, DPYD, B3GALT4, KCNK10, CACNG2, CNGA1, SLC3A2, DEGS1, ABCC8, INPP5D, SCN10A, PIGX, PKM, KDM1B, SLC17A7, CACNG1, ALG5, MTHFD1, NDUFAF1, GABRB1, PON2, SYNJ2, SHMT2, XYLT2, PLA2G4B, COX7A2, ATP6V0C, FBP1, CHRNA4, OCA2, AADACL4, TTYH3, ELOVL6, NDUFB6, PIGG, COX6B2, SLC23A2, SLC35E2B, PLCL1, SCN7A, SCNN1A, NDUFA9, SLC2A2, ENPP2, SLC15A3, CYP51A1, PIK3C2A, ATP6V0A1, AQP3, NMNAT1, SGMS1, MCAT, CACNA1C, HSD11B2, MGAT3, LIPK, NUDT10, GALNT17, SLC25A46, ADAD1, AQP12A, HTR3D, KCNG3, SLC34A3, DGKZ, PPIP5K1, KYAT3, PON3, PDE1A, TRPM5, SLC26A3, SLC41A3, ALG9, NAGLU, PLCB3, AQP1, UGP2, PMM1, DGAT1, ABCC5, CDA, AKR1A1, C1GALT1, STARD13, CYP11B2, NT5M, CYP20A1, ACSS3, SLC16A10, SLC9A2, NPC1L1, B4GALNT4, EPHX2, DDOST, ACAD11, SLC25A12, KCNG2, ATP8B2, TYMS, KCNC1, ECH1, GPI, ABCF3, CERS5, B3GNT4, ACLY, ARSG, NADSYN1, SARDH, ATP7A, ACSBG1, SLC5A10, SLC17A6, SLC67A1, PAM, NPR1, CYP3A5, ACAA2, AK2, CPS1, GFUS, ATP6V1C2, CYP21A2, SLC25A32, KYAT1, SULT1A2, LYPLAL1, CACNB2, DHCR7, SMPD4, SLC6A13, CNDP2, IDH3G, ELOVL2, SLC35H1, TTYH1, HAGH, CNGB3, GK5, SLC41A2, RHAG, SLC49A3, SLC22A17, COX6B1, CACNA2D4, PDE4D, ALG12, ATP5F1D, ALOXE3, CYB5R2, UGT2B10, SFXN3, BCAT1, ABCG8, ME1, UGT2B4, MTHFD2L, AKR1C2, HSD3B7, PGAM5, IP6K2, SDSL, CHAT, STARD3NL, SLC44A1, B3GALNT1, PIP5K1A, GUCY2D, PKLR, CA8, CHIT1, SLC23A3, SLC12A5, SLC8A1, SLC22A6, SLC51A, GAPDHS, BAAT, NAGPA, BTD, GLB1, SLC4A11, SLC6A5, B4GALNT3, KCNJ1, HKDC1, ENTPD8, MSRB1, HMGCS2, SOAT2, SLC22A7, GLRB, KCNMB1, ATP6AP1, SDS, PAPSS1, FUT7, ADSL, L2HGDH, LCT, CHRNA10, POFUT1, CACNG7, GGH, ABCB10, GGT1, LIPF, AKR1C1, PIGT, SLCO1A2, ADCY4, CPOX, CACNG8, SLC39A8, RENBP, SLC5A8, UROD, PFKFB4, ALDH2, G6PD, SLC37A1, ADH7, UGT2B28, SLC46A1, ITPR3, PFKP, GRIA2, EPHX1, FA2H, ENO2, DGKD, ELOVL1, ABCA13, SLC10A6, DGKQ, CHST10, ALDOB, SLC6A4, B4GALT4, SLC12A4, SLC26A2, CACNA1A, COQ10B, IAH1, ATP1B4, NME7, HADHA, ATP9B, LYZL4, AWAT1, CYB5R1, CANT1, SLC4A9, ACSBG2, ABCB7, AMY1C, MT-CO2, MANBA, EXTL3, KCTD3, CHST2, CYP2E1, HSD3B2, ACADM, GABRA3, CACNA1I, PDE5A, SLC10A3, KCTD15, CHST4, KCTD18, UPB1, SCNN1G, GALNTL5, PLA2G2E, KCNJ9, HSD17B6, SLCO2B1, DHRS2, GOT1, NUDT7, PAOX, SLC15A2, PNPLA3, SLC2A6, KCNN3, NAT8, CYP4F22, IMPDH1, CYP8B1, TPK1, PLCB4, DHRS4L2, OGFOD2, MVD, ATP6V1D, ASNSD1, CERS4, NAA40, PLPP7, CA2, CERS3, SLC1A1, ASRGL1, CACNA1G, GALM, NDST2, CNDP1, SLC9A9, SLC25A1, SLC35D1, ABCC12, ATP10A, ATP13A3, NT5DC3, CHRNB1, HMGCLL1, TKT, AQP9, PIP4K2A, CMBL, GSTT2, MAN2A2, ASIC5, NAA60, PLA2G5, TAT, ADCY6, NDUFAB1, FPGS, SLC2A14, PLCXD3, ABAT, SLC22A15, PIK3CA, ELOVL3, NPL, HLCS, SHMT1, EXTL2, FDFT1, KCTD7, UAP1L1, MAN1A1, TRPM1, GABRR2, IMPA2, GRXCR2, AUH, SLC7A3, B4GALT7, B4GALT1, SLC39A2, SDHD, AADACL3, PANK1, SGPL1, FTCD, GNPAT, SLC2A9, KCNA4, GABRA2, GABRB3, ABCA9, SLC16A14, GRIA3, UGT2A3, NAT2, SLC9C1, ABHD3, GAD1, TPH2, GSTM3, ACAD8, SLC15A1, PANK2, AACS, BCHE, PGAP1, NANP, NDUFA3, PI4K2A, SLC17A3, KCTD10, TRPV5, NDST3, TRPC4, ABCA1, FLVCR2, TYR, SLC17A4, GRID1, SLC2A3, KCNK1, LYG1, UGT2A1, PFKFB1, KDSR, SLC25A2, GALNT8, DHRS7B, UQCRC1, ACAT2, SCNN1B, PLB1, SLC17A8, CKB, NMRAL1, ATP11C, SLC17A2, MANEA, OXCT2, PLCG1, DIO3, CYP24A1, UCKL1, CYP2A6, BCO2, B4GALNT2, KCNB2, KCTD9, KCNJ3, NDUFC2, ACOT12, GALNT10, PKD1, GSTA1, CLIC4, KCNAB3, PIGC, GFPT2, MFSD8, TREH, SLC9A1, CATSPERB, AKR1B1, GPAT4, CYP39A1, ADH1B, KCNQ3, GLTP, GSTM1, SFXN2, ASIC3, AOAH, MAN2A1, SLC16A1, ATP4B, TMLHE, GSTP1, KCNS1, GABRG3, ACSM5, B3GAT2, CHI3L1, KCNN1, KCNJ4, B3GALT2, DHRS7, SCN5A, CYP27A1, CES2, SLC2A11, PTGIS, RYR2, ATP2C2, MDH1, KCTD13, SLC6A6, ACE, CHST7, TRPM3, SLC5A1, NMNAT2, HTR3E, CMPK1, SLC6A20, SLC5A11, ECHS1, SLC9A4, ABCD1, ALDH3B2, NDUFS6, AMACR, GDPD2, LPL, NEU3, NAALAD2, IDO1, SLC5A4, LARGE1, CH25H, RYR1, MOCOS, CA13, GABRP, INPP1, SLC43A1, QTMAN, THNSL1, FN3KRP, ATP6V0D1, GDPD1, TAP2, DAGLB, SLC8B1, NIPA1, SCN3A, LYZL2, GFPT1, CDADC1, SLC35F5, FAR1, PFKM, PIK3R1, KCNMB3, IMPA1, SLC22A11, KCNH7, ATP5MC3, FPGT, THNSL2, ASAH2B, ABCC11, FAR2, ELOVL7, DGKE, H6PD, PIK3CG, FN3K, SCN11A, ACMSD, GALNTL6, ALDH3A2, FOXRED1, ACACB, CAT, GPD1L, SPHK1, GLUD2, POMT2, ALOX12, ST3GAL1, MMEL1, LCTL, GUSB, GOT2, CHRNA1, SLC7A9, FHIT, PIPOX, POFUT4, MAN2B2, CYP7B1, UGT8, FASN, PIGF, PGM2L1, FUT4, CKMT1A, FOXRED2, HSD3B1, GCAT, SLC47A1, CLCA1, SLC60A1, SLC10A5, GALNT2, CYP2C8, SLC12A1, SLC13A5, SLC4A5, CA14, SLC1A7, BBOX1, KCNJ15, NADK, MGST3, ABCC4, NME1, COQ8A, ALDH8A1, SLC35F2, ASPG, ARSI, HCN2, SLC1A5, MTARC2, RDH11, GLB1L3, ENPP5, ITPR1, ALDOA, ACOT9, ADCY3, TKTL1, EPHX4, SLC45A3, KCNV1, ABHD14B, KCNK7, CYP26C1, CES5A, CSGALNACT2, TXNRD1, NUDT13, DLD, KHK, RFK, CHRNB4, ADCY2, FAAH, SCN2A, HS6ST2, TRPM6, SMPDL3A, HS3ST3A1, CACNA2D3, ITPK1, HIBCH, SLC38A5, INPP5K, NDUFB7, CLCN7, DHODH, AQP7, KYNU, ENO3, MAPDA, KCND3, ORAI2, KCNH2, SLC22A12, RPE65, ACOX1, P2RX2, AKR7A2, ST3GAL5, ALDH1A2, ST6GALNAC4, SLC22A3, IDI2, SLC44A2, NOX4, CLCN1, CRYZ, ENPP1, SLC25A19, CYP4F2, DGAT2L6, AGMAT, KCNJ6, LDHAL6A, GANC, SLC7A5, MSRA, ASNS, PDHA1, SLC27A2, MCOLN2, CDS2, PLD5, PDHA2, CPT1A, A1CF, ST6GALNAC2, SLC5A2, DHRS9, COX10, HSD11B1, MANBAL, AWAT2, SLC5A6, NNT, SLC35A1, TDO2, ATP2A3, CHST3, GGTLC1, SLC12A2, SLC25A38, NUDT5, ACSL3, SLCO1B3, OASL, GSTA5, INPP5E, NT5C2, ANKH, KCNH4, ACOXL, GRIK4, PDE6A, FBP2, SLC4A1, SLC6A1, AADAT, SLC28A2, CA5B, SLC7A14, CHPT1, PLD6, BCKDHB, SLC4A4, INPP5B, AMPD2, SLC25A31, MFNG, ST8SIA2, ISCA2, ENOSF1, UCP3, PIP4K2B, SLC35F4, MTR, SRD5A1, TPH1, AGPAT4, SLC29A1, CUBN, AOC3, SLC18A1, STARD5, MOGAT1, PDHB, SLC6A18, KCNJ16, ABCA10, CACNA1F, UPP1, HYAL3, NDUFC1, ABCE1, B3GNT9, NDUFB10, AK5, GAL3ST2, ATP5PD, LPGAT1, ARSH, DSE, BHMT2, KCNH5, MOGAT2, ATP2A1, SLC9D1, PON1, KCNC2, GRID2, HSD17B14, SLC14A2, NAA30, TRPV6, UEVLD, HNMT, SLC30A4, ATP13A4, ABHD12, PCK1, ITPR2, GRIN1, SLC1A2, MT-ND5, RBKS, SLC30A1, EHHADH, FDPS, MCCC1, ALDH1A3, KCNS3, SLC6A11, SLC39A6, PYGL, SLC43A2, NME2, MT-ND4, CHDH, AASDH, GNPDA2, SPNS1, DDHD2, TRPV4, SLC17A9, DUOX1, ARG2, KCNH8, FUT3, B3GNT5, HAS3, GCSH, DBH, PIK3R5, CLIC6, SMS, NDUFV2, CYP2J2, MT-ND2, SCD5, SLC24A1, NUDT16, GCH1, INPP4B, SLC6A17, P2RX7, SLC35F1, LCAT, MICAL2, ABCF2, PPAT, SLC39A9, DMGDH, MGAT5, EXT2, DPM1, UPRT, CHPF2, PSAT1, ST6GALNAC5, SULT1C4, GLT1D1, DHFR2, GLCE, AHCYL1, FUT9, ASAH1, CYP2C9, AQP4, KCNH3, ADCY8, UGT3A1, CYP2W1, MPI, MTRR, UMPS, CYP3A7, PLA2G6, PRDX3, SLC25A43, FMO3, HADH, GRIK5, PGK1, P2RX6, INPP5J, UGT2B17, KCTD20, PNLIPRP3, XYLT1, SLC35B1, GALK2, CYB5R4, PRDX1, SLC16A4, PRODH2, SLC45A1, PIGL, ALDH1L2, ASIC1, SCLY, AGPAT3, CYB5R3, DIO1, SUOX, PECR, ACSL4, TAP1, GALE, SLC38A4, NMNAT3, HGSNAT, DPEP1, LYZ, SLC6A7, OXA1L, UCK2, PIKFYVE, NDUFAF2, GRXCR1, KCNA1, SLC19A1, GLDC, GLOD4, SLC4A2, SV2A, ALDH3B1, SLC41A1, GSR, ATP6V0A2, HSDL1, ETNPPL, ENTPD5, NPR3, PNPLA1, ABCC10, HADHB, SLC44A3, ATP1A3, SLC33A1, SV2B, KCNK3, MTHFD2, PDE8A, PDSS1, MME, ECI1, NAT1, ATP10B, DHRS12, ACER2, KCNE4, PGLS, ATP2B3, B3GNT8, SLC27A3, ADCY9, ENTPD2, LNPEP, LDHD, HS6ST1, CYP1A1, SLC20A2, COX5B, GNPDA1, SLC25A22, NAT14, CLCN6, SLCO4C1, OAT, GLRA3, PGM1, SFXN4, SLC23A1, NDUFA13, ABCA3, DCTD, CHST1, ACE2, SV2C, IDNK, HSD17B7, LPCAT2, LALBA, GADL1, SLC3A1, RHCG, CLCC1, GRIK3, NOX1, BPHL, DOLK, CLIC2, PHYH, MAOB, HSD17B1, ATP2C1, CATSPER2, AMDHD2, LIPJ, ACADSB, TRPV3, SLC39A14, ALDH6A1, NCEH1, FOLH1, HK3, SLC24A4, ADCY5, KCTD4, GALNT6, SLC30A3, UGT1A10, SVOP, PIK3C3, NDUFS8, PHOSPHO1, CHRND, GSTK1, PCBD2, CYP2B6, CBR3, AMT, PDE6C, GAL3ST4, ATP5F1A, TRPC6, PLCXD2, PLA1A, MGLL, UGT2B7, PDXK, GDPD3, FH, HCN1, GCLM, PTGR2, MT-ND4L, SEPHS1, CHSY3, SLC22A23, PRDX6, ABCG5, SLC25A16, STARD9, MFSD1, ACYP2, DDAH2, SLC44A4, SLC38A2, SLC7A7, EXT1, MTHFS, BEST2, TH, HS2ST1, TRPC5, SLC8A3, CLCN2, HEXA, FADS3, HAS2, ACAT1, GLB1L, ADO, SLCO6A1, PFKFB3, GBE1, SMOX, ENPP6, GAL3ST3, PIGB, SLC2A12, PLPP3, ALG14, GCDH, KCTD16, ASIC4, GLYATL1, KCNH6, IPMK, AADAC, ATP10D, LPO, VDAC1, GALNT14, AKR1E2, GRIN2C, CA4, ST6GALNAC6, GALNT7, SLC26A11, LBR, PTGDS, COLGALT2, KCNQ5, ABCB9, CYP4B1, PIK3C2G, CYBB, LIPM, CYP3A4, ABCD4, SLC2A13, SLC6A3, NAA20, GDPD5, PTGS1, SLC16A7, MGAT4A, SLC75A1, TK2, SLC26A4, SLC51B, KCNAB1, PLCE1, SGMS2, SLC10A2, GLUD1, GUCY1A1, ALAD, SATL1, SLC25A37, SLC25A35, HPD, SLC16A11, PLA2G3, HS6ST3, LYZL1, CRYL1, HTR3C, PGAM2, SLC25A20, A4GNT, ASPA, ACER1, NDUFS3, XYLB, CYP46A1, LIPA, ADCY1, ABCC2, SLC6A12, CYB5D1, UCK1, SLC22A5, SLC12A7, ATP1A1, PIK3CD, ARSJ, IVD, MAN2B1, CP, AQP8, B3GALNT2, SLC1A4, GCNT4, INPP5F, PTER, MAN1C1, NDST4, GLT6D1, ST6GAL2, SLC7A10, ATP13A2, PAPSS2, SDR39U1, ST3GAL2, HAS1, RRM1, P2RX4, SLC25A53, PMM2, LSS, IDH2, DHRS3, AK3, NME6, ALG3, SCN3B, TCN1, ACAD9, SLC27A5, PSPH, KCNA2, NT5DC2, PFAS, LOC102724197, CBR4, SLC16A5, SLC4A1AP, MVK, SLC25A36, PTGR3, ABCA4, MOGAT3, SLC9A7, CHST13, ACSM4, ATP4A, ABCC9, MT-ND1, STARD8, CYP2S1, ME3, CYP27B1, PHOSPHO2, FIG4, AGL, PLCG2, FOLR1, SLC7A2, SLC22A4, CYP7A1, ENTPD1, FAHD2B, SLC44A5, NUDT12, SEPHS2, MT-CYB, NEU4, PRPSAP2, DHRS1, CACNA1H, SLC35A3, PDE2A, PDE8B, ACSM3, ENPP4, GRHPR, ABCC3, ACSS1, B4GALT3, NQO2, PIGV, HGD, ATP6V1F, ATP8B4, FMO5, ABCA7, B3GAT3, GUCY2F, MCOLN3, DGKG, ABCA6, ATP6V1B2, TPCN1, ABHD4, NIT2, GRIN2A, PDE10A, ALOX12B, KCNA5, PLA2G4C, CEL, SCP2, CYP2R1, HAO2, PLA2G12A, ST6GALNAC3, CHST11, SLC9A6, ATP11B, COX19, SIAE, GMPS, SLC39A13, NOS1, B4GALT5, NDUFS7, BEST4, GALNT15, KCNB1, MFSD2A, TPMT, FMO2, CHRNB3, CYP1A2, PNPLA7, KCTD8, CACNB1, SLC9A8, MMAA, CHST14, ABCB4, PAH, ENTPD7, BEST3, PLPP2, TTYH2, SYNJ1, ENTPD6, KCNJ12, NT5C3A, ARSA, ST3GAL4, PFKL, ACO2, DGAT2, SLC38A7, NANS, KCTD12, IP6K3, TRPC1, SDHA, POFUT2, CYP26B1, TRPC3, ALDH16A1, CSGALNACT1, SLC25A45, SULF1, TPO, NDUFB9, SLC19A3, KCTD14, ACSM2A, LDHAL6B, DDHD1, KCNT2, SDR42E1, CHRNA6, CACNA2D2, GLRX3, NAT10, CYP4A11, AMPD1, PLPPR3, PNPLA8, GOT1L1, COQ4, SLC32A1, ACADVL, HPSE, CYP26A1, GNPTAB, DHRSX, ATP6AP2, CHST5, KCNT1, UQCRC2, ALG2, AGA, PYGM, SLC43A3, SI, IPPK, ACBD4, SLC61A1, SLC34A2, SAT2, MAGT1, SLC12A9, GCNT1, PANK3, DPYSL5, GANAB, ATP5F1B, SLC7A8, MT-ATP6, ELOVL4, GUCY1B1, KCNK18, SLC12A8, UQCR11, CERS6, NAT9, GALC, SRD5A3, ITPKA, CROT, CHSY1, SLC26A9, CYP2A7, MBOAT1, KCNMB4, KCNG4, SLC25A15, KCNAB2, PLCD4, LPCAT1, ALOX15B, KCND1, ATP6V0D2, SLC46A2, KCNMA1, SLC10A1, LPIN2, CHIA, STRA6, TKFC, SPHK2, PDE4A, KCNH1, SLC31A1, PGD, BHMT, ALDOC, SLC6A2, ACSM1, NDOR1, ACSS2, ENOX2, LGSN, GLYAT, GRIK1, CLCNKB, LRAT, ACSF2, SLCO1C1, HEXB, UROC1, AGK, GABRA4, LIPE, GALNT5, PIP5K1B, ATP8A1, GUCY1A2, NAGA, DPAGT1, B4GALT6, CYP2C18, FMO1, IDH3B, GLYATL2, CYP27C1, ATP2B4, COLGALT1, NDUFS4, CACNB4, SLC27A1, SLC30A2, GGT7, SLC25A42, ATP8B3, CACNG6, TYRP1, SGSH, SLC17A1, SLC22A2, GRIA4, HS3ST3B1, SLC19A2, SLC26A6, AMPD3, PIK3CB, G6PC2, AKR1B10, GYS2, KCNK4, OLAH, MINPP1, SLC37A2, PCYT1A, DPM2, GGPS1, KCNU1, AK7, KCNN4, NOX5, ATP12A, ACYP1, KCTD17, PIP5K1C, LPIN3, GABRA5, HS3ST5, MGST1, CHST15, DGKA, CYP17A1, HAO1, SLC39A10, SLC36A2, PDXP, ST6GALNAC1, ARSB, KDM1A, HYAL1, KCNQ4, CYC1, AADACL2, CACNA1S, OAS2, PIGQ, NDUFA8, TRPM7, SLC25A18, B3GNT2, SLC12A6, HSD11B1L, ABHD5, ACSL5, GABRB2, SLC11A2, CYP2A13, PLD1, SLC4A3, PRDX2, ALG6, NT5C1B, OXCT1, FOLR3, GRIN3A, CHKB, ST8SIA3, DAGLA, KCNE5, ACAD10, HPSE2, KCNE1, CA10, ASS1, CRAT, PNPLA6, SULT1E1, ATP8A2, LYPLA2, HSD17B4, CKM, GET3, NOS2, POR, SLC35A5, BDH1, ACY1, ABHD10, TPCN2, BSND, MANEAL, SLC2A5, GALNT1, UGT1A3, HSD17B10, PTDSS1, OAS1, CYP4V2, SLC18A3, ADAD2, CHRNG, SLC25A21, GRIN2D, PDE4C, HPRT1, CBS, CFTR, GXYLT1, SULF2, ENPP7, UQCRFS1, AGXT, SLC16A13, CDIPT, QDPR, ALG10, HMGCR, SOAT1, DBT, PI4KA, CLCNKA, MPO, PLA2G4F, PIGA, CRLS1, ST8SIA4, LYPLA1, MOCS2, KCNQ1, LIPG, IMPDH2, COX18, CYP4F11, RYR3, UGCG, ACOT11, KCTD11, CHRNB2, HSDL2, GMPPA, SLC35E3, GDA, UGT1A6, PLPP4, AASDHPPT
Column: thnov12p6160s2.xlsx-Table_S2-Unnamed_1
Caption: Supplementary tables  Click here for additional data file

Paper: PMC9475459 (part 1 of 2)
